Paper: PMC12545018
Gene lists read by software from the paper's tables and supplementary files (Rummagene). Names were converted to human gene symbols, whatever the organism studied; row order is not kept.

Column: Table1.docx-7-Targets
Genes (20): IFNG, MAPK1, IL6, HSP90AA1, ESR1, STAT3, BCL2, RELA, CTNNB1, AKT1, MAPK3, SRC, CASP3, PIK3CA, TNF, EGFR, TP53, HRAS, NFKB1, IL1B
